Paper: PMC11315382
Gene lists read by software from the paper's tables and supplementary files (Rummagene). Names were converted to human gene symbols, whatever the organism studied; row order is not kept.

Column: aging-16-205952-s003.xlsx-Supplementary_Table_3-Supplementary_Table_3_Intersecting_gene_sets_for_mitochondria-related_gene_sets_based_on_TCGA_and_CGGA_datasets
Genes (160): AHNAK, AP2M1, ARF1, ARF5, ARPC1A, BLVRA, BRIX1, BRK1, CCT2, CCT4, CCT7, CCT8, CDK5, CHCHD4, CIAPIN1, CISD1, CMSS1, COA6, COMMD7, COPS3, COX4I1, COX5A, COX7A2L, COX7C, COX8A, DCTN3, DCTPP1, DDX1, DDX10, DGUOK, DNAH1, DNAJA2, DRG1, DSTN, DYNC1LI1, DYNLRB1, EEF1E1, EIF5A, EIF6, EMC4, FAM227A, FAM32A, FAM89B, FARSB, FIBP, FKBP1A, FUNDC2, GAPDH, GLO1, HAX1, HINT1, HSP90AB1, IMMT, IMP3, LCMT1, LSM4, LTAP1, LYRM4, MAD2L1BP, MCTS1, MEA1, MED27, METTL5, MKKS, MLLT11, MMADHC, MROH7, MRPL14, MRPL15, MRPL17, MRPL21, MRPL28, MRPL3, MRPL44, MRPL47, MRPL9, MRPS10, MRPS11, MRPS23, MRPS35, MRPS7, NDUFA8, NDUFAB1, NDUFAF2, NDUFAF4, NDUFB11, NDUFB5, NDUFS4, NEDD8, NFU1, NHP2, NME1, NT5C3B, OLA1, PEX11B, PFDN1, PFDN4, PGK1, PHB1, PLEC, POLDIP2, POLR2K, POLR3K, POP7, PPA1, PPIA, PPME1, PPP1R11, PRELID1, PRPF19, PSMB3, PSMB5, PSMB6, PSMB7, PSMD14, PSMD4, PSMG1, PSMG2, PSMG3, RAN, RMND1, RNF8, RPL26L1, RPP40, RSL24D1, SLBP, SLC25A11, SNRNP27, SNRPB2, SNRPD1, SRP19, SRPRB, SSR2, STIP1, SUMO1, SUPT4H1, TAF9, TBCA, THOC7, TIMM22, TIMM23, TMEM126A, TMEM183A, TMEM203, TOMM34, TPI1, TRIAP1, TRMT10C, UBE2V2, UQCC4, UQCRH, VBP1, VDAC1, VDAC2, VDAC3, XRCC6, XTBD1, ZFHX3, ZNF622, ZNHIT3

Column: aging-16-205952-s003.xlsx-Supplementary_Table_5-Unnamed_1
Genes (537): AAGAB, ABCB8, ABCF2, ABHD11, ABI1, ABI3BP, ABLIM1, ABRACL, ACBD5, ACOT8, ACTR3B, ADCK2, ADCY2, ADD3, ADRM1, AHCYL1, AHNAK, AKR1B1, ALDH6A1, ALG3, ALKBH4, ALYREF, ANAPC7, AP1M1, AP1S1, AP2S1, AP4M1, AP5Z1, APPL2, ARAP3, ARF5, ARMC10, ARMC7, ARPC4, ASCC1, ASF1B, ASNS, ATG101, ATP5MC1, ATP5MF, ATP5PD, ATP6V1F, AURKA, AURKB, BABAM1, BAG3, BAX, BCAP31, BCL7B, BET1, BIRC5, BLVRA, BNIP1, BOD1, BOLA3, BORCS8, BRAT1, BRI3, BUD23, BUD31, C14orf132, C17orf58, C1orf198, C8orf76, CALN1, CARHSP1, CASP2, CBX3, CCDC137, CCDC34, CCDC74A, CCM2, CCNB1, CCNB2, CCNE1, CCNF, CCT8, CD320, CD38, CDC20, CDC37, CDCA5, CDCA8, CDH20, CDK1, CDK16, CDK5, CDKN3, CDT1, CENPH, CENPM, CENPN, CENPU, CENPW, CENPX, CEP350, CEP41, CFAP298, CHAF1A, CHCHD3, CHEK1, CHLSN, CHPF2, CHST15, CISD2, CKS1B, CKS2, CLN6, CLN8, CLPP, CLPTM1L, CMSS1, CNPY4, COA1, COA6, COA8, COMMD7, COPS3, COPS6, COX19, COXFA4, COXFA4L2, CPSF4, CRCP, CSDC2, CTU2, CUL1, CYCS, DAAM2, DAP3, DBF4, DBNL, DCPS, DCTPP1, DDX28, DDX49, DDX56, DENR, DGUOK, DLD, DNAAF9, DNAJB6, DNAJC2, DNAJC30, DOCK1, DSCC1, DSN1, DST, DTL, DTYMK, DYNC2I2, DYNLRB1, E2F1, ECSCR, ECT2, EIF3B, EIF3K, EIF6, ELOF1, EPB41L2, ERP29, EZH2, FABP5, FAM149B1, FAM168A, FAM174C, FAM185A, FAM220A, FAM3C, FANCI, FARSB, FASTK, FASTKD4, FAT1, FDX2, FEN1, FGF2, FIBP, FIS1, FKBP1A, FLAD1, FLNB, FLOT2, FMC1, FOXM1, FOXO4, GALNT13, GAN, GAPDH, GARS1, GEMIN7, GFUS, GGCT, GGH, GGTA1, GINS1, GINS2, GJC1, GLUD1, GLUD2, GNB2, GPR75, GPRC5B, GRK6, GSS, GSTK1, GTF3A, GTPBP10, GUSB, H2AZ1, HDAC3, HINT1, HIPK2, HPSE2, HSPBP1, IFT22, IGFBP2, IKZF5, IMMT, IMPDH1, INSYN2B, INTS15, ITGB1BP1, ITPA, ITPR2, KCNN3, KCTD17, KDELR2, KIAA1671, KIF2C, KIF4A, KIFC1, KLHL5, KPNA2, KRABD3, KTI12, LAGE3, LAMTOR4, LDAF1, LIMK1, LMAN2, LMNB2, LRP1B, LRWD1, LSM4, LSM5, LSM8, MAD1L1, MALSU1, MAP2K2, MAP3K5, MBD3, MBLAC1, MCAT, MCM2, MCM4, MCM6, MCM7, MCTS1, MDH2, MED10, MED27, MEST, METTL1, METTL2B, MIS18A, MKRN1, MOSPD3, MPDZ, MPLKIP, MRGBP, MRM2, MRM3, MRPL11, MRPL15, MRPL17, MRPL2, MRPL22, MRPL32, MRPL37, MRPL4, MRPL47, MRPL55, MRPL9, MRPS12, MRPS17, MRPS24, MRPS33, MSTO1, MTERF1, MXI1, MYBL2, MYDGF, MYG1, NABP2, NALCN, NAV2, NAXE, NCAPG2, NCAPH, NCLN, NDRG2, NDUFAB1, NDUFB2, NDUFB7, NEK7, NME1, NOP16, NOPCHAP1, NR2C2AP, NR2F6, NRG3, NT5C2, NT5C3A, NT5C3B, NTHL1, NTRK2, NUB1, NUDT1, NUDT15, NUF2, NUSAP1, NXT1, OAZ1, OCIAD2, OPN1SW, ORAI2, ORC5, ORC6, OSBPL11, PARD3, PARD3B, PBK, PCNA, PCOLCE, PDAP1, PDCL3, PDIA4, PELO, PFKFB3, PGAM5, PIMREG, PKMYT1, PLEKHJ1, PLOD3, PMPCB, POC1A, POLA2, POLD2, POLR2E, POLR2H, POLR2J, POLR2L, POLR3K, POP7, POR, PPARA, PPIA, PPM1G, PPM1L, PPP1R35, PRC1, PRELID1, PRKRIP1, PRR7, PSMA1, PSMA2, PSMA7, PSMB3, PSMB4, PSMB6, PSMC2, PSMC3, PSMD13, PSMD8, PSMG1, PSMG3, PTCD1, PTN, PTTG1, PURA, PUS7, R3HDM4, RAB18, RAB5IF, RAC1, RAD51C, RAE1, RAN, RARS1, RASSF4, RCC1L, RECQL4, RFC2, RFC4, RHBDD2, RHEB, RIN1, RINT1, RITA1, RMI2, RNASEH2A, RNF25, RNPS1, RP9, RPA3, RPL26L1, RPP40, RPUSD1, RRM2, RRP1, RRP36, SAE1, SAMD8, SDC1, SEC61G, SELENOH, SEM1, SEPHS2, SFRP2, SGCD, SGMS1, SLBP, SLC25A11, SLC35A2, SLC35B1, SLC37A3, SLC39A11, SLC39A3, SLC52A2, SMKR1, SMYD2, SNAPC5, SNRPB, SNRPB2, SNRPC, SNRPD2, SNX18, SORBS1, SPAG5, SPC24, SPDYE12, SPDYE3, SRP19, SRPRB, SSBP1, STAP2, STON1, SULT1C4, SUMO1, TACC3, TAF3, TATDN2, TBCA, TBL2, TCF19, TECPR1, TEDC2, TFB2M, THOC3, TIMCC, TIMM22, TIMP1, TJP2, TK1, TLR4, TMED4, TMEM106C, TMEM11, TMEM161A, TMEM203, TMEM205, TMEM208, TMEM248, TMEM250, TMEM60, TMSB10, TMUB1, TNIK, TOMM34, TOMM40, TONSL, TOP6BL, TOR3A, TPI1, TPX2, TRAIP, TRAPPC1, TRAPPC14, TRIAP1, TRIP13, TRMT6, TSLIG1, TSPAN17, TUBG1, TXN, TYMS, UBE2C, UBE2D4, UBE2F, UBE2S, UBE2T, UCHL3, UFSP1, UQCC4, UQCR11, UQCRQ, URGCP, USP54, VPS13D, WASF3, WDFY3, WDR46, WDR83OS, WIPI2, WRAP53, XTBD1, YKT6, ZBED8L, ZBTB47, ZC3HC1, ZDHHC4, ZFAND2A, ZKSCAN5, ZMYND11, ZMYND19, ZNF212, ZNF282, ZNF3, ZNF394, ZNF398, ZNF746, ZNF775, ZNF786, ZNHIT1, ZWILCH, ZYX

Column: aging-16-205952-s003.xlsx-Supplementary_Table_5-Unnamed_6
Genes (867): ABLIM1, ABRACL, ACADSB, ACBD5, ACBD7, ACP2, ACTB, ADAM12, ADAM19, ADARB2, ADCK2, ADCY2, ADCYAP1R1, ADD3, ADGRL2, ADGRL3, ADGRV1, ADHFE1, ADIPOR2, ADPRS, ADRA1A, ADRM1, AFAP1L1, AGK, AHCYL1, AHNAK, AIFM1, AK2, AKAP6, AKR1B1, AKR1C3, ALAS1, ALDH2, ALDH5A1, ALDH6A1, ALDOC, ALKBH4, AMER2, AMOT, ANXA2R, AP1M1, AP1S1, AP2S1, AP4M1, AP5Z1, ARAP3, ARCN1, ARF1, ARF4, ARF5, ARHGEF4, ARL4C, ARMC10, ARMC9, ARPC2, ARPC4, ARRB1, ASCC1, ASF1B, ASH1L, ASL, ASNS, ATAD3A, ATF5, ATG9B, ATOH8, ATP1A2, ATP1B3, ATP5MF, ATP5MG, ATP6V0B, ATP6V1F, ATP9A, ATR, AURKA, AXIN2, B3GALT6, BABAM1, BBC3, BCAP29, BCAT1, BCL3, BCL7B, BET1, BLTP1, BOLA2B, BOLA3, BORCS8, BRD10, BRI3, BUD23, BUD31, C17orf58, C19orf53, C6orf141, C8orf76, CADM2, CALCOCO2, CALN1, CALU, CAMK2G, CAPNS1, CARHSP1, CARS1, CARS2, CASP2, CASTOR1, CBR3, CCDC107, CCDC137, CCDC160, CCDC18, CCDC34, CCM2, CCNB1, CCNE1, CCNY, CCT6A, CCT8, CCZ1, CD101, CD151, CD248, CD276, CD38, CD63, CDC20, CDC37, CDC42, CDC6, CDCA8, CDH20, CDK5, CDKN3, CDR2, CENPA, CENPK, CENPM, CENPW, CEP350, CFAP119, CFAP298, CHAF1B, CHCHD2, CHCHD3, CHEK1, CHEK2, CHMP2A, CHPF2, CHST12, CHST15, CHSY3, CITED1, CITED2, CKLF, CKS2, CLCC1, CLCF1, CLEC11A, CLEC2B, CLIC1, CLPTM1L, CMC1, CMSS1, CMTM4, CNIH4, CNPY2, CNPY4, CNTN1, COA1, COL1A2, COL3A1, COL4A1, COL4A2, COL5A2, COL8A1, COMMD7, COPG1, COPS6, COX6B1, COXFA4L2, CPE, CPSF4, CSDC2, CSNK1G2, CSTA, CUL1, DAAM2, DALRD3, DAP3, DAZAP1, DBNL, DCBLD2, DCPS, DCTPP1, DDHD1, DDOST, DDX10, DDX49, DDX56, DGCR6, DGUOK, DHDDS, DHTKD1, DIRAS3, DIS3L, DMAC2, DMRTA2, DNAAF5, DNAAF9, DNAJB11, DNAJC2, DNAJC30, DNTTIP2, DOCK1, DPY19L1, DSN1, DYNC2I2, E2F1, EBNA1BP2, ECM1, ECT2, EFHD1, EGLN2, EIF2AK4, EIF2B3, EIF3I, EIF3K, EIF4G1, EIF4H, EIF5A, EIF6, ELOF1, EMILIN1, EMP3, EN1, ENHO, ENSA, ENTREP1, EPB41L2, EPHX1, ERCC1, ERVK3-1, ETNPPL, EXO1, EXOC6B, EYA1, FAAP20, FABP5, FADS1, FADS2, FAM107A, FAM133B, FAM167A, FAM168A, FAM169A, FAM171A1, FAM174C, FAM20C, FAM3C, FASTK, FASTKD4, FAT3, FAXDC2, FBLIM1, FBXW9, FKBP11, FKBP1A, FLAD1, FLII, FLNA, FLOT1, FMC1-LUC7L2, FMNL2, FOXO4, FRS2, FSTL5, FTSJ1, FUT9, G0S2, GABBR1, GABRG1, GALE, GALNT13, GAN, GAPDH, GAREM2, GAS2L3, GCLC, GDF15, GEMIN7, GFUS, GGCT, GGH, GGN, GGTA1, GINS1, GJC1, GLA, GLB1, GLUD1, GLUL, GNB2, GNL2, GPM6B, GPR3, GPR75, GPRC5B, GPX8, GRAMD2B, GSTK1, GTF2E2, GTF3A, GTPBP10, GUSB, HADHB, HAX1, HDAC3, HDAC8, HEXB, HIPK2, HMGN5, HOGA1, HOXA5, HOXB3, HOXD10, HPSE2, HSPA4, HSPB8, HSPG2, HTRA3, HYAL3, HYCC1, IER5, IER5L, IFI30, IFNGR2, IFRD1, IFRD2, IFT22, IFT25, IFT56, IGF2BP2, IGF2BP3, IGFBP2, IGFBP4, IKBIP, IKZF5, IL1RAPL1, IMMT, IMPDH1, INAFM1, INPP1, INSYN2B, IRAG1, ITGB3BP, ITPA, ITPK1, KCNB1, KCNJ10, KCNN3, KDELR1, KDELR2, KDELR3, KIAA1671, KIF23, KLF15, KLHL32, KLHL5, KMT2A, KPNA2, KSR2, KTI12, LAMB1, LAMTOR2, LAMTOR4, LASP1NB, LDHA, LIFR, LIG1, LIMCH1, LIMK1, LIX1, LLGL1, LONP1, LOX, LOXL1, LRP1B, LRRC8A, LRWD1, LSM10, LSM12, LSM4, LSM5, LSM7, LUZP2, LXN, LYPLA1, LYPLA2, MAD1L1, MAGOH, MALSU1, MANF, MAP2K2, MAP2K3, MBD4, MCAT, MCF2L2, MCM2, MCM6, MCUB, MDH2, MED10, MED18, MED8, MEGF9, MGAT4B, MGAT4C, MGP, MICAL3, MICALL2, MIF, MIPEP, MIPOL1, MIS18A, MMD2, MOSPD3, MOXD1, MPLKIP, MPV17, MRGBP, MRM2, MRO, MRPL11, MRPL12, MRPL15, MRPL17, MRPL2, MRPL20, MRPL22, MRPL32, MRPL37, MRPL4, MRPL55, MRPL9, MRPS12, MRPS15, MRPS21, MRPS24, MTERF3, MTMR10, MTSS2, MTURN, MUC12, MXI1, MYBL2, MYDGF, MYH15, MYL12A, MYL12B, MYO5B, MYO6, MYORG, NAA10, NAA20, NAA38, NALCN, NANS, NARF, NAT14, NCAM1, NCAM2, NCAPH2, NCLN, NCOA1, NDC1, NDRG2, NDUFA11, NDUFA3, NDUFA9, NDUFAF4, NDUFB7, NDUFS5, NDUFS6, NDUFS8, NDUFV3, NEBL, NECTIN2, NEK2, NET1, NF1, NGLY1, NKAIN3, NKAIN4, NME1, NME1-NME2, NOC2L, NOP10, NOP16, NOPCHAP1, NOX4, NR2C2AP, NRBP1, NRDC, NRG3, NRXN1, NSMF, NT5C1A, NT5C2, NT5C3A, NTAN1, NTRK2, NUDT15, NUP205, NUP85, NUP93, NXT1, OAZ1, OCIAD2, OMG, ORAI1, ORC5, OSBPL11, OST4, OTUD7A, P2RY11, P3H1, P4HB, PAIP2B, PAM16, PAQR6, PAQR8, PARPBP, PARVB, PBLD, PC, PCBP1, PCGF1, PCLAF, PCNA, PCOLCE, PCSK6, PDAP1, PDCD2L, PDCD5, PDCL3, PDIA4, PDIA5, PDLIM1, PDLIM4, PDLIM7, PDP2, PDPN, PDZD8, PEA15, PER3, PHETA2, PHF14, PHLPP1, PHTF1, PHTF2, PHYHIPL, PIK3IP1, PKIB, PKM, PKMYT1, PLAT, PLAUR, PLEC, PLEKHB1, PLEKHO1, PLOD3, PLP1, PMM2, PMPCB, POC1A, POLD1, POLD2, POLR2H, POLR2J, POLR2K, POLR2L, POMGNT1, POP4, POP7, POR, POSTN, PPARA, PPIA, PPIB, PPIH, PPM1K, PPM1L, PPP1CA, PPP1R35, PPP2R5A, PPP4C, PRC1, PREB, PRELID1, PRKD2, PRKRIP1, PRLHR, PRMT1, PSMA4, PSMA5, PSMA7, PSMB2, PSMB3, PSMB4, PSMC2, PSMC4, PSMD1, PSMD13, PSMD8, PSMG1, PSMG3, PSMG4, PTCD1, PTGFRN, PTP4A3, PTPN11, PTPN2, PTPN9, PTPRB, PTPRT, PTTG1, PTX3, PUS7, QPCTL, R3HDM4, RAB34, RAB5B, RAMAC, RAN, RANBP3L, RAPGEF2, RARS1, RCC1L, RECQL4, RER1, REXO2, RFC2, RFTN2, RGS16, RGS3, RHBDL3, RINT1, RMI2, RND2, RNF145, RNF25, RP9, RPA3, RPF2, RPL28, RPL36, RPN1, RPP40, RPS6KA5, RRP9, RTCA, S100A4, SAE1, SAMD8, SASH1, SCD, SCMH1, SCO2, SCYL1, SDC1, SDF4, SDHB, SEC24D, SEC61G, SEL1L3, SELENOH, SELL, SEPHS2, SERINC5, SERPINH1, SESTD1, SFRP2, SGCD, SGMS1, SH3BGRL3, SHANK2, SHCBP1, SHISA5, SIAH2, SLBP, SLC15A2, SLC16A9, SLC1A4, SLC20A1, SLC24A4, SLC25A18, SLC25A19, SLC25A39, SLC25A48, SLC30A5, SLC35B1, SLC37A3, SLC39A11, SLC4A2, SLC4A4, SLC75A1, SLC9A1, SLCO1A2, SMAD9, SMC4, SMOC1, SMS, SMYD2, SNAPC2, SNRNP40, SNRPA1, SNRPB, SNRPB2, SNRPC, SNRPD2, SNX19, SPAG4, SPARCL1, SPATA2L, SPC24, SPDYE3, SPINK8, SPIRE1, SPON2, SRA1, SRM, SRRT, SRSF2, SRSF7, SRSF9, SSBP1, SSBP4, SSTR2, SSU72, STAC, STAP2, STC1, STEAP3, STOML2, SULT1C4, SUMF2, SYCE1L, SYT15, TACC3, TAF12, TAF6, TAF9, TAGLN2, TBCA, TBL2, TCEAL2, TCF19, THOC7, THRA, TIMCC, TIMM22, TIMP1, TJP1, TJP2, TK1, TLNRD1, TM4SF1, TMED3, TMED9, TMEM106C, TMEM107, TMEM147, TMEM170B, TMEM208, TMEM230, TMEM234, TMEM248, TMEM39B, TMEM51, TMEM60, TMEM70, TMEM71, TMOD2, TMSB10, TMSB4X, TMT1B, TMUB1, TNFAIP6, TNFRSF12A, TNFRSF14, TNFRSF4, TNR, TOM1L2, TOMM40, TOMM5, TOP6BL, TPCN1, TPM3, TPM4, TRAPPC1, TRAPPC14, TRIAP1, TRIM8, TRIP13, TRMT112, TSLIG1, TTC4, TTC9C, TTPA, TTYH2, TTYH3, TUBB, TUBB4B, TWF2, TXN, TXNDC12, TXNDC17, TXNDC5, UAP1, UBASH3B, UBE2J2, UBE2S, UBE2T, UBE3C, UCHL3, ULBP2, UNC45A, UPP1, UQCC3, UQCC5, UQCRQ, USH1C, USP2, USP46, USP54, UTP18, UXT, VAC14, VASP, VAV3, VEPH1, VKORC1, VMP1, VRK1, WASF3, WDFY3, WDR13, WDR46, WDR54, WDR62, WRAP53, YIF1B, YIPF1, YIPF2, YKT6, YTHDF2, ZBTB48, ZCCHC24, ZFAND2A, ZMYND11, ZNF593, ZNF655, ZNF787, ZNF789, ZNHIT1, ZYX

Column: aging-16-205952-s003.xlsx-Supplementary_Table_5-Unnamed_10
Genes (279): ABLIM1, ABRACL, ACBD5, ADCK2, ADCY2, ADD3, ADRM1, AHCYL1, AHNAK, AKR1B1, ALDH6A1, ALKBH4, AP1M1, AP1S1, AP2S1, AP4M1, AP5Z1, ARAP3, ARF5, ARMC10, ARPC4, ASCC1, ASF1B, ASNS, ATP6V1F, AURKA, BABAM1, BCL7B, BET1, BOLA3, BRI3, BUD31, C17orf58, C8orf76, CALN1, CARHSP1, CASP2, CCDC137, CCDC34, CCM2, CCNB1, CCNE1, CCT8, CD38, CDC20, CDC37, CDCA8, CDH20, CDK5, CDKN3, CENPM, CENPW, CEP350, CHCHD3, CHEK1, CHPF2, CHST15, CKS2, CLPTM1L, CMSS1, CNPY4, COA1, COMMD7, COPS6, COXFA4L2, CPSF4, CSDC2, CUL1, DAAM2, DAP3, DBNL, DCPS, DCTPP1, DDX49, DDX56, DGUOK, DNAAF9, DNAJC2, DNAJC30, DOCK1, DSN1, DYNC2I2, E2F1, ECT2, EIF3K, EIF6, ELOF1, EPB41L2, FABP5, FAM168A, FAM3C, FASTK, FASTKD4, FKBP1A, FLAD1, FOXO4, GALNT13, GAN, GAPDH, GEMIN7, GFUS, GGCT, GGH, GGTA1, GINS1, GJC1, GLUD1, GNB2, GPR75, GPRC5B, GSTK1, GTF3A, GTPBP10, GUSB, HDAC3, HIPK2, HPSE2, IGFBP2, IKZF5, IMMT, IMPDH1, ITPA, KCNN3, KDELR2, KIAA1671, KLHL5, KPNA2, KTI12, LAMTOR4, LIMK1, LRP1B, LRWD1, LSM4, LSM5, MAD1L1, MALSU1, MAP2K2, MCAT, MCM2, MCM6, MDH2, MED10, MIS18A, MOSPD3, MPLKIP, MRGBP, MRPL11, MRPL15, MRPL17, MRPL2, MRPL22, MRPL32, MRPL37, MRPL4, MRPL55, MRPL9, MRPS12, MRPS24, MXI1, MYBL2, NALCN, NCLN, NDRG2, NDUFB7, NME1, NOP16, NOPCHAP1, NR2C2AP, NRG3, NT5C2, NT5C3A, NTRK2, NUDT15, NXT1, OAZ1, OCIAD2, ORC5, OSBPL11, PCNA, PCOLCE, PDAP1, PDCL3, PDIA4, PKMYT1, PLOD3, PMPCB, POC1A, POLD2, POLR2H, POLR2J, POLR2L, POP7, POR, PPARA, PPIA, PPM1L, PPP1R35, PRC1, PRELID1, PRKRIP1, PSMA7, PSMB3, PSMB4, PSMC2, PSMD13, PSMD8, PSMG1, PSMG3, PTCD1, PTTG1, PUS7, R3HDM4, RAN, RECQL4, RFC2, RINT1, RMI2, RNF25, RP9, RPA3, RPP40, SAE1, SAMD8, SDC1, SEC61G, SEPHS2, SFRP2, SGCD, SGMS1, SLBP, SLC35B1, SLC37A3, SLC39A11, SMYD2, SNRPB, SNRPB2, SNRPC, SNRPD2, SPC24, SPDYE3, SSBP1, STAP2, SULT1C4, TACC3, TBCA, TBL2, TCF19, TIMCC, TIMM22, TIMP1, TJP2, TK1, TMEM106C, TMEM208, TMEM248, TMEM60, TMSB10, TMUB1, TOMM40, TOP6BL, TRAPPC1, TRIAP1, TRIP13, TSLIG1, TXN, UBE2S, UBE2T, UCHL3, UQCRQ, USP54, WASF3, WDFY3, WDR46, WRAP53, YKT6, ZFAND2A, ZMYND11, ZNHIT1, ZYX
